Paper: PMC12774775 (part 4 of 6)
Gene lists read by software from the paper's tables and supplementary files (Rummagene). Names were converted to human gene symbols, whatever the organism studied; row order is not kept.

Column: mmc6.xlsx-4_6h_Down_PAR_KO-Unnamed_1
Genes (71): ADAMTS6, AHDC1, AHNAK2, ARID5B, BACH1, BAHCC1, BMP4, CAPRIN2, CCNA1, CRYBG1, DOCK4, DSEL, DSP, EDN1, EGR1, EPPK1, ERRFI1, FHIP1A, FLRT2, FOXN2, FRY, GABRE, GFPT2, GLCCI1, GOLGA8B, HSPA12A, HTR7, IL24, KCNJ15, KLHL4, KRT16, LDLR, LPAR5, LYST, MAF, MAPKBP1, MARCHF4, MN1, NAV3, NBPF26, NEK7, NHS, PAG1, PER1, PFKFB4, PRAG1, PTPRE, RAB7B, RHBDF1, RTKN2, SACK1H, SH3TC2, SHISA2, SLC7A11, SLC7A8, SLITRK6, SMAD7, SPRY2, SPRY4, SYNE3, TENM2, TENT5B, THBS1, TNS1, TOX, TPPP, TTLL11, UCN2, VEGFA, ZNF365, ZNF608

Column: mmc6.xlsx-5_48h_Up_PAR_Only-Unnamed_1
Genes (1031): A1BG, ABAT, ABCA13, ABCA5, ABCA9, ABCB1, ABCC10, ABCC11, ABCG8, ABHD14A-ACY1, ABHD16A, ABO, ACACB, ACAD11, ACAP3, ACE2, ACOT4, ACSL5, ACTG2, ADAM32, ADAMTS10, ADAMTS14, ADAMTS4, ADAMTSL3, ADGB, ADGRD2, ADGRF1, ADH1C, ADIRF, ADM2, ADRA1D, ADRB2, AGBL3, AGO4, AK8, AK9, AKR1B15, ALDH1A2, AMIGO2, AMT, ANAPC13, ANK2, ANKDD1A, ANKLE1, ANKMY1, ANKRD20A1, ANKRD44, ANO9, ANXA13, APOL4, APPL1, AQP7, ARF5, ARHGAP20, ARHGAP27, ARHGAP28, ARHGAP33, ARHGEF25, ARHGEF35, ARHGEF38, ARID5A, ARL10, ARL11, ARL15, ARL17B, ARPC4, ARRDC2, ARVCF, ASB18, ASB3, ASPA, ASRGL1, ASTN2, ATAT1, ATP10A, ATP6V0E2, ATP8B3, ATXN10, AZI2, AZIN1, B3GALT5, B3GAT3, B3GLCT, BAMBI, BAZ2B, BBOF1, BEND7, BHLHE40, BICDL2, BIRC7, BLOC1S6, BMAL2, BMP8A, BRD3OS, BRIP1, BSN, BTBD8, BTN3A1, BTNL9, C1QTNF2, C4BPB, C5AR2, CA13, CABP4, CACNA1D, CACNB2, CACNB3, CACNG7, CAGE1, CAMK1, CAPN13, CAPN3, CASP10, CASP6, CASP9, CASR, CATIP, CATSPER2, CATSPERG, CBFA2T2, CBX7, CCDC136, CCDC146, CCDC18, CCDC180, CCDC190, CCDC200, CCDC38, CCDC74A, CCDC78, CCL24, CCN5, CD163, CD163L1, CD209, CD22, CD37, CD38, CD3G, CD84, CDC14A, CDC14C, CDC42BPG, CDC42EP5, CDHR4, CDK20, CDK5R2, CDKN2AIP, CDKN2D, CDR2, CEACAM6, CEL, CEP162, CERKL, CETP, CFAP119, CFAP144, CFAP251, CFAP418, CFAP92, CFHR4, CFI, CFLAR, CGB2, CHN2, CHRFAM7A, CHST6, CISD3, CKMT2, CLDN11, CLDN20, CLGN, CLIC4, CLIP1, CNBD2, CNGB1, CNR1, CNTD1, CNTNAP2, COL10A1, COLEC12, COLQ, COMMD4, COMMD5, COPZ2, CP, CPAMD8, CRB3, CREB5, CRISPLD2, CRYGS, CRYL1, CSMD3, CTCFL, CTNS, CTSF, CTSW, CXCL1, CXCL16, CYBA, CYBC1, CYFIP2, CYP2A6, CYP2A7, CYP2B6, CYP2C19, CYP2F1, CYP3A5, CYRIA, CYSRT1, D2HGDH, DAAM1, DBNDD1, DCBLD1, DCDC2B, DCST2, DECR2, DEF8, DEPDC4, DHRS11, DHRS12, DIPK2B, DISC1, DLC1, DLG1, DLG5, DMPK, DNAH1, DNAI4, DNAJC22, DNAJC4, DNASE1L2, DNM3, DOCK5, DOCK8, DRC10, DRC8, DUOX2, DUOXA2, DUSP12, DUSP16, DYNLT4, E2F1, EBF4, EEF1AKMT2, EEIG2, EFCAB12, EFCAB13, EFHC1, EFHD2, EFNA2, EGFLAM, EID3, EIF3CL, EIF4E3, EIF4EBP1, EMC8, ENKUR, ENTPD7, EPHA7, EREG, ERICH5, ERN2, ERP27, ESR2, ESRRG, ETNK1, EVC, EXD3, EXOC3L4, EXPH5, EYS, FAAH2, FAAP24, FAHD2A, FAM131B, FAM156A, FAM167B, FAM174A, FAM174B, FAM241A, FAM241B, FAM47E, FAM9B, FAM9C, FBLIM1, FBXL20, FBXO15, FBXO25, FBXO27, FBXO46, FBXW12, FCGRT, FCRL2, FCRL5, FCSK, FDX2, FER1L5, FGD2, FGF1, FGF13, FGF14, FGF19, FGF5, FHAD1, FILIP1L, FKBP6, FOLR3, FPGT-TNNI3K, FRRS1L, FSCN2, FSIP2, FUT2, FXYD5, GAB2, GAPDHS, GASK1A, GATD1, GBP4, GCC2, GCHFR, GDF11, GDF15, GDPD1, GDPGP1, GIPR, GLB1L3, GLDN, GLIPR2, GLIS3, GOLGA6L9, GOLGA7B, GOLGA8O, GOSR2, GPANK1, GPATCH2L, GPC2, GPC3, GPM6A, GPM6B, GPR119, GPR137B, GPR137C, GPR160, GPR173, GPR65, GPR75, GPR85, GRAPL, GRM6, GSAP, GSC, GTF2IRD2, GUCY1A2, GXYLT2, H2AC8, H2AJ, H2BC26, H2BC9, H4C3, HACD4, HACE1, HADH, HAMP, HAT1, HDGFL3, HECTD2, HECTD4, HES6, HHEX, HLA-B, HMBOX1, HOXA10, HOXA6, HOXB4, HOXB5, HOXC8, HOXD3, HRK, HSD17B2, HSH2D, HSPE1-MOB4, HYAL4, IDO1, IFT27, IGFBP1, IGFBP6, IGFBP7, IGFL4, IGFN1, IGIP, IGSF1, IGSF6, IKBKE, IKZF2, IL12RB1, ILDR1, INAVA, INIP, INKA1, INO80D, INSC, INSIG2, INTU, IP6K2, IRF1, ISL1, ISLR, ITCH, ITGA4, ITGA7, ITK, JAK3, JAM2, JUND, KANSL2, KANSL3, KCNB1, KCND2, KCNE3, KCNE4, KCNG3, KCNK3, KCNK9, KCNMB1, KCNMB3, KCNS3, KCNV1, KEL, KIAA1328, KIAA1755, KIF12, KIF21B, KIF5C, KIRREL3, KLB, KLHL23, KLHL6, KLK10, KLK5, KRT83, L3MBTL4, LAIR1, LARP6, LASP1NB, LAX1, LBH, LCMT1, LCOR, LCTL, LEKR1, LGALS9, LGSN, LHFPL2, LHX1, LIMS2, LIPC, LMNTD1, LMO3, LMOD1, LOXL4, LPIN3, LRG1, LRP2BP, LRRC37A2, LRRC69, LRRIQ1, LRRIQ3, LSAMP, LTBP3, LY9, MACC1, MACROD2, MAFK, MAGEA10, MAK, MAMDC2, MANBAL, MAP2K6, MAPK12, MAPK13, MAPK8, MARCHF2, MARCKSL1, MASP2, MBOAT1, MCTP1, MDGA1, MDH1B, MDK, MECOM, MEGF11, MEIOC, MEX3A, MEX3B, MFAP2, MFSD1, MFSD6, MGAT4C, MICU2, MIER3, MILR1, MIMS2, MOCS1, MOGAT3, MOSMO, MOV10L1, MPL, MPPED2, MROH7, MS4A4A, MSANTD3-TMEFF1, MSRB3, MST1, MTFR1L, MTMR11, MUC20, MX2, MXD3, MXRA8, MYEF2, MYEOV, MYH7B, MYL7, MYLK3, MYO15A, MYO5C, MYOCD, MYPN, MYT1L, MZF1, N4BP2L1, NADSYN1, NANOG, NATD1, NBEAL1, NBPF26, NCMAP, NCOR2, NDUFA3, NECAP2, NEGR1, NEK10, NEURL2, NEURL3, NEXN, NGF, NIBAN3, NIM1K, NINJ2, NINL, NISCH, NKAIN3, NKAIN4, NKTR, NKX2-2, NLRC3, NMNAT3, NOMO3, NOS1AP, NOTCH2NLA, NOTCH2NLC, NOTUM, NOXA1, NPAP1, NPFF, NPHP3, NPIPA9, NPIPB4, NPPB, NPY4R, NR1H4, NR5A2, NRBP2, NRG4, NRGN, NT5C1A, NT5DC3, NT5DC4, NTRK2, NUP210, NUTM2B, NUTM2E, NUTM2G, OAZ3, OPRD1, OPRM1, OPTN, OR10A3, OR10A6, OR10H1, OR14J1, OR1A1, OR1D2, OR1I1, OR1J1, OR2AT4, OR2B11, OR2I1, OR2L2, OR2M3, OR2M4, OR2T12, OR4F17, OR56A4, OR5A2, OR5AS1, OR6C74, OR6J1, OR7A17, OR7D4, OR7G2, OR8A1, OR9H1, OSCP1, OTUB2, OTULINL, OXLD1, OXNAD1, P2RX4, PAK3, PALD1, PALMD, PANK4, PAQR9, PAX8, PCDHA4, PCDHGA4, PCDHGA6, PCDHGA7, PCGF5, PCMTD2, PCSK1N, PCSK4, PCSK5, PDCD1LG2, PDE11A, PDE4C, PDE4D, PDE5A, PDE6A, PDE7B, PDGFB, PDX1, PER3, PERM1, PFKFB4, PGPEP1, PHACTR3, PHLDB2, PHOSPHO2, PHYKPL, PIBF1, PIDD1, PIH1D2, PIK3CG, PIP5KL1, PIPOX, PITPNC1, PKD1, PKD1L1, PLA2G10, PLA2G4C, PLAAT3, PLAG1, PLCE1, PLCH2, PLCXD1, PLCXD3, PLEKHJ1, PLEKHM1, PLEKHO1, PLGLB2, PLK2, PLK3, PLLP, PLS1, PMM1, PNMA8A, POFUT3, POLD4, POLN, POLQ, POU2AF3, POU5F2, PPFIA4, PPFIBP2, PRELID3A, PRH1, PRKCG, PRR15, PRRT1, PRRT2, PRSS27, PSENEN, PSG11, PSG4, PSG5, PSMB10, PSMB9, PTAR1, PTGES3L-AARSD1, PTGIR, PTPN7, PTPRH, PTPRO, PVRIG, PXDC1, QRICH2, RAB13, RAB25, RAB3B, RAB40AL, RABGAP1L, RAD9B, RAI2, RALGPS2, RANBP3L, RASA2, RASA4, RASA4B, RASEF, RASGRF1, RASSF3, RBFOX3, RBM14-RBM4, RBM15, RBM20, RBM5, RCBTB1, RFNG, RGPD8, RGS5, RHBDL2, RHD, RHOH, RHOJ, RIMS2, RIPPLY3, RNASE7, RNF170, RNF180, RNF224, ROBO2, ROGDI, ROR1, RPAP2, RPL13, RPP25L, RSKR, RSPO2, RTN2, RUBCNL, RYR3, S100A1, SAG, SAMD11, SAMD12, SAMD15, SAMD9, SAMD9L, SCCPDH, SCIMP, SCN8A, SDHAF1, SEC14L6, SEMA6A, SEMA6C, SERPINA10, SERPINB1, SERTAD4, SFI1, SFRP5, SFXN5, SGK3, SGSM2, SH3GL3, SHANK2, SHFL, SHROOM4, SIGLEC14, SIGLEC8, SLA2, SLAMF7, SLC16A4, SLC19A3, SLC22A25, SLC22A5, SLC23A1, SLC25A45, SLC25A53, SLC26A8, SLC28A2, SLC2A11, SLC34A3, SLC35D2, SLC35E2B, SLC37A1, SLC38A9, SLC41A2, SLC44A3, SLC4A3, SLC4A8, SLC60A2, SLC9A4, SLFN12, SLFN12L, SLFN14, SMAD6, SMIM10L1, SMIM22, SMIM29, SMIM36, SMIM5, SNAP25, SNCG, SNTN, SNX24, SORBS1, SORT1, SOX4, SPATA17, SPATA4, SPDYE1, SPDYE11, SPDYE16, SPDYE2, SPDYE21, SPDYE2B, SPDYE5, SPDYE6, SPDYE9, SPHK1, SPIN3, SPIRE2, SPMIP8, SPN, SPPL2B, SPR, SPRED1, SPRY1, SPRYD4, SPTBN1, SPTBN5, SPX, SRPK3, SSTR2, ST6GALNAC1, ST6GALNAC3, ST8SIA1, STAB2, STAC, STARD10, STARD9, STK16, STK32A, STK33, STK39, STMND1, STPG3, STX11, STX16, STYXL1, SULT1A4, SULT2A1, SV2B, SYCE1L, SYNJ2BP, SYNPO2, SYP, SYT8, SYTL4, SZT2, TADA2A, TAS2R4, TAX1BP3, TBC1D10C, TBC1D3B, TCEANC2, TCF23, TCF7, TCP10L, TCTN1, TDRD7, TEX35, TFPI2, TGFB1I1, TGM2, THBS3, TICAM2, TIMM10B, TIMM22, TIMP3, TJP3, TM7SF3, TMC1, TMC7, TMEM106A, TMEM107, TMEM191B, TMEM212, TMEM213, TMEM234, TMEM25, TMEM266, TMOD2, TMOD4, TMPRSS5, TNFAIP3, TNFRSF13C, TNFSF13, TNFSF13B, TNFSF15, TNIP3, TNNI2, TOGARAM2, TOR2A, TP53INP2, TPK1, TPM4, TRAK2, TRAPPC5, TRIM2, TRIM22, TRIM31, TRIM66, TRIM72, TRMT9B, TRPT1, TRPV6, TSGA10, TSHR, TSLIG3C, TSPAN15, TSSK4, TTLL13, TTN, TUBA3D, TUBA8, TUBGCP6, TVP23A, TVP23C, UBN2, UCN2, UGT1A7, UNK, UPB1, USHBP1, USP31, USP9Y, VASH1, VASH2, VPS13C, VSIG10, VSIR, VSTM4, VWCE, WBP1, WBP2NL, WDPCP, WDR37, WDR93, WFDC1, WFDC3, WNT2B, WSB1, WTIP, XAF1, XKR4, YJU2B, YPEL1, YPEL4, ZBTB18, ZBTB20, ZBTB37, ZFP42, ZFP57, ZG16B, ZMYM5, ZMYND15, ZNF107, ZNF133, ZNF154, ZNF169, ZNF19, ZNF20, ZNF232, ZNF234, ZNF248, ZNF283, ZNF333, ZNF337, ZNF347, ZNF43, ZNF433, ZNF460, ZNF471, ZNF483, ZNF486, ZNF491, ZNF524, ZNF534, ZNF549, ZNF554, ZNF556, ZNF559-ZNF177, ZNF568, ZNF599, ZNF611, ZNF630, ZNF641, ZNF66, ZNF667, ZNF671, ZNF707, ZNF709, ZNF713, ZNF716, ZNF727, ZNF737, ZNF75A, ZNF778, ZNF808, ZNF829, ZNF83, ZNF844, ZNF91, ZSCAN18, ZSCAN20, ZSWIM9, ZUP1

Column: mmc6.xlsx-6_48h_Up_PAR_KO-Unnamed_1
Genes (2418): AADAC, ABCA10, ABCB6, ABCD4, ABHD13, ABHD3, ABITRAM, ABRACL, ABRAXAS1, ABTB1, ACAA2, ACAD8, ACAP1, ACAT2, ACBD7, ACCS, ACOT13, ACOT9, ACP1, ACP6, ACTR10, ACTR6, ACYP1, ACYP2, ADAM19, ADAM28, ADAMTS16, ADAMTS6, ADAT2, ADGRV1, ADH5, ADK, ADPRM, ADRA1B, ADTRP, AFMID, AGAP4, AGAP5, AGAP6, AGAP9, AGR2, AGT, AIG1, AIM2, AIMP1, AK3, AK6, AKAP12, AKAP9, AKR1C3, AKTIP, ALG10, ALG10B, ALG13, ALG14, ALG5, ALOX5AP, ALPK1, ALS2CL, AMD1, AMDHD2, AMTN, AMZ2, ANAPC10, ANAPC11, ANAPC15, ANAPC16, ANG, ANGEL2, ANGPT1, ANGPTL4, ANKRA2, ANKRD1, ANKRD10, ANKRD13D, ANKRD18A, ANKRD22, ANKRD30BL, ANKRD36, ANKRD36B, ANKRD36C, ANKRD37, ANKRD39, ANKRD46, ANKRD49, ANKS3, ANKUB1, ANXA1, ANXA10, ANXA2R, ANXA3, ANXA4, AOPEP, AP1S2, AP3S1, AP4S1, APBB3, APIP, APOBEC3B, APOBEC3G, APOC1, APOO, AQP7B, ARFGEF3, ARGLU1, ARHGAP11B, ARHGAP26, ARHGDIB, ARID3B, ARL1, ARL14, ARL14EPL, ARL16, ARL17A, ARL3, ARL4A, ARL6, ARL6IP6, ARMC1, ARMC10, ARMCX6, ARMH4, ARPC1A, ARPC3, ARPC5, ARRDC3, ARTN, ARV1, ASB16, ASF1A, ASNS, ASNSD1, ATF1, ATF3, ATF7IP2, ATG10, ATG12, ATG16L2, ATG3, ATG4A, ATG5, ATL1, ATL2, ATOSA, ATOX1, ATP1A4, ATP5F1C, ATP5F1E, ATP5IF1, ATP5MC1, ATP5MC3, ATP5ME, ATP5MF, ATP5MG, ATP5MJ, ATP5MK, ATP5PB, ATP5PD, ATP5PF, ATP5PO, ATP6AP2, ATP6V0B, ATP6V0E1, ATP6V1D, ATP6V1E1, ATP6V1G1, ATP9A, ATRAID, ATXN1, B2M, B3GALNT1, B3GALT9, B4GALNT2, B4GALNT4, B9D1, BACH2, BANK1, BBIP1, BBS10, BBS12, BCAP29, BCAS2, BCDIN3D, BCL10, BCL2L15, BCO2, BDH2, BDNF, BEST3, BET1, BEX5, BIK, BIRC2, BIRC3, BIRC5, BLK, BLOC1S1, BLOC1S2, BLOC1S5, BLTP1, BLZF1, BMERB1, BNIP1, BOD1, BOLA1, BOLA2, BOLA2-SMG1P6, BOLA3, BORCS7, BORCS8, BPGM, BPHL, BRI3, BRICD5, BRK1, BSCL2, BTBD10, BTBD19, BTF3, BTF3L4, BTG3, BTN2A2, BUD31, BZW1, C1D, C1GALT1C1, C1QBP, CA2, CA6, CACNA1A, CACNG6, CACNG8, CALD1, CALHM5, CALM1, CALM2, CALML3, CAMK1D, CAMK2A, CAMLG, CAMTA1, CAPRIN2, CAPS2, CAPZA2, CARD16, CARD6, CARD8, CARF, CASP4, CATSPERH, CAV2, CAVIN4, CBX3, CCDC122, CCDC125, CCDC126, CCDC138, CCDC14, CCDC144A, CCDC150, CCDC157, CCDC167, CCDC169, CCDC194, CCDC24, CCDC28A, CCDC30, CCDC32, CCDC33, CCDC39, CCDC57, CCDC59, CCDC68, CCDC7, CCDC71L, CCDC80, CCDC82, CCDC90B, CCDC92, CCDC9B, CCHCR1, CCL20, CCL26, CCL28, CCN2, CCN6, CCNB1IP1, CCNC, CCNDBP1, CCNE2, CCNG1, CCNL1, CCNL2, CCNQ, CCNT2, CD200R1, CD226, CD300E, CD46, CD47, CD58, CD59, CD63, CDC26, CDC42, CDC42SE2, CDH5, CDH6, CDH8, CDK1, CDK10, CDK11A, CDK3, CDK5, CDKN2A, CDKN2B, CDKN3, CEACAM19, CEBPZOS, CENATAC, CENPA, CENPK, CENPL, CENPN, CENPQ, CENPS, CENPS-CORT, CENPT, CENPU, CENPV, CENPW, CENPX, CEP20, CEP43, CEP44, CEP57L1, CEP70, CEP76, CETN2, CFAP20, CFAP300, CFAP36, CFAP44, CFAP54, CFAP69, CFAP70, CFAP74, CFHR3, CFL2, CGB7, CGNL1, CGRRF1, CHAC1, CHAC2, CHAD, CHCHD1, CHCHD2, CHCHD5, CHCHD7, CHIC2, CHKB, CHM, CHMP2B, CHMP4C, CHMP5, CHURC1, CIAO2A, CIAO2B, CIBAR1, CIITA, CIMAP1B, CISD1, CISD2, CKLF, CKS1B, CKS2, CLBA1, CLCF1, CLDN12, CLDN15, CLDN7, CLDND1, CLEC2B, CLEC2D, CLEC7A, CLHC1, CLIP4, CLK1, CLK4, CLSTN3, CLTRN, CMC1, CMC2, CMC4, CMSS1, CMTM3, CNBP, CNEP1R1, CNGA1, CNIH1, CNIH4, CNN3, CNOT8, CNTNAP3B, COA1, COA3, COA4, COA5, COA6, COA8, COL11A1, COL18A1, COL27A1, COL8A1, COMMD1, COMMD10, COMMD2, COMMD3, COMMD6, COMMD7, COMMD8, COMTD1, COPRS, COPS3, COPS4, COPS5, COPS9, COQ10B, COQ3, CORO6, COX14, COX16, COX17, COX18, COX20, COX4I1, COX5A, COX5B, COX6A1, COX6B1, COX6C, COX7A2, COX7A2L, COX7B, COX7C, COXFA4, CPED1, CPNE7, CPNE8, CPT1B, CRABP2, CRADD, CRBN, CREBRF, CREBZF, CREM, CRIP1, CRIPT, CRLS1, CRTAC1, CRYZ, CRYZL1, CSAD, CSAG3, CSF1, CST6, CSTA, CSTL1, CTHRC1, CTSH, CTSK, CTSS, CTXN1, CWC15, CWF19L1, CXCL11, CXCL8, CYB5A, CYB5R2, CYB5R4, CYCS, CYP24A1, CYP26A1, CYP26B1, CYP2D6, CYP2E1, CYP2R1, CYP39A1, CYRIB, CYSLTR1, CYSTM1, CYTH2, DAD1, DAPK2, DBF4, DBI, DCK, DCLRE1C, DCTN3, DCTN6, DCTPP1, DDIT3, DDT, DDX47, DDX55, DECR1, DENND3, DEPDC1, DEPDC1B, DERA, DERL2, DGKE, DGKH, DGKQ, DGUOK, DHRS3, DHX40, DIABLO, DIMT1, DIO2, DISP1, DKK1, DMAC1, DMAC2L, DMKN, DMTF1, DNAAF1, DNAAF2, DNAH14, DNAH17, DNAH5, DNAH7, DNAJB9, DNAJC12, DNAJC15, DNAJC19, DNAJC24, DNAJC25-GNG10, DNASE1, DNHD1, DPCD, DPH3, DPH5, DPH6, DPH7, DPM1, DPM3, DPY30, DRAM2, DRD4, DRG1, DSCC1, DSN1, DST, DSTN, DTD2, DTWD1, DTYMK, DUS4L, DUSP11, DUSP22, DUSP23, DUSP28, DUT, DYNC2LI1, DYNLL1, DYNLT1, DYNLT2, DYNLT2B, DYNLT3, DZANK1, E2F5, EAF2, EAPP, EBPL, ECHDC2, EDN1, EEF1AKMT1, EEF1B2, EEF1E1, EFCAB11, EFCAB7, EFNA1, EIF1AX, EIF1B, EIF3E, EIF3I, EIF3M, EIF4A2, EIF5A2, ELAC1, ELF3, ELMOD1, ELMOD3, ELOB, ELOC, ELOVL7, ELP5, EMC3, EMC4, EMC6, EME2, ENGASE, ENO3, ENOSF1, ENY2, EPB41L4A, EPHX4, EPM2AIP1, EPSTI1, ERAP2, ERGIC2, ERH, ERLEC1, ERO1B, ERV3-1, ERVK3-1, ERVW-1, ESCO2, ESD, ESM1, ESX1, ETFA, ETFRF1, EVA1A, EVA1B, EXOC6, EXOSC1, EXOSC8, EZH1, FAABTP, FABP5, FAM107B, FAM13B, FAM162A, FAM193B, FAM204A, FAM216A, FAM219B, FAM227A, FAM228B, FAM229A, FAM229B, FAM24B, FAM3C, FAM76A, FAM76B, FAM89B, FAN1, FANCL, FANK1, FAP, FAS, FASTKD3, FAT3, FAU, FAXC, FBXL2, FBXL5, FBXL6, FBXO3, FBXO32, FBXO4, FBXO48, FBXO8, FBXO9, FBXW10B, FCHSD1, FERMT3, FGD3, FGF12, FGFR1OP2, FHIP2B, FHL2, FIG4, FIS1, FKBP1B, FKBP3, FKBP7, FMC1, FMO4, FNTA, FOXA1, FOXL2NB, FPGT, FRMD6, FSD1L, FSD2, FUNDC1, FUNDC2, FUOM, FUT8, FXYD3, FYB1, FZD6, GABARAPL1, GABARAPL2, GABBR1, GABRE, GABRG2, GAD1, GALNT12, GARIN1A, GARNL3, GAS2L3, GATA3, GBP1, GBP2, GBP3, GCA, GCH1, GCNT4, GCSH, GDE1, GEMIN2, GEMIN6, GEMIN7, GET1, GFI1, GGH, GHITM, GIGYF1, GIMAP2, GIN1, GINS1, GINS2, GLIPR1, GLMN, GLP2R, GLRX, GMFB, GMNN, GNB3, GNG10, GNG11, GNG3, GNG4, GNG5, GNPDA2, GNRH1, GOLGA6L4, GOLGA7, GOLGA8A, GOLGA8B, GOLT1B, GON7, GORAB, GPALPP1, GPHRB, GPN1, GPN3, GPR135, GPR180, GPR37L1, GPR87, GPRC5B, GPX1, GPX4, GPX8, GRAMD1C, GRK4, GRPEL2, GSDMB, GSKIP, GSTA4, GSTCD, GSTM2, GSTM3, GSTO1, GTF2A2, GTF2B, GTF2H5, GTF2IRD2B, GTF3A, GTPBP8, GUK1, GULP1, GVQW3, GYG1, H1-2, H2AC11, H2AC25, H2AC6, H2AZ1, H3-3A, H3-7, H3C12, H3C6, H4C12, H4C14, H4C5, H4C8, HACD1, HAGH, HAS2, HAS3, HAUS1, HAUS4, HAX1, HBE1, HBP1, HCAR2, HCAR3, HCFC1R1, HCFC2, HCN3, HDAC10, HDAC9, HDDC2, HEBP2, HEMK1, HEMK2, HES4, HIC1, HIGD1A, HIKESHI, HILPDA, HINFP, HINT1, HINT2, HMGN1, HMGN2, HMGN3, HMGN4, HMMR, HNF4G, HNMT, HOXA1, HOXA2, HOXA3, HOXA4, HOXA5, HOXA9, HOXB3, HOXB6, HOXB7, HOXC9, HOXD1, HOXD11, HOXD13, HOXD9, HPRT1, HSBP1, HSBP1L1, HSCB, HSD17B11, HSD17B7, HSF2BP, HSF4, HSPA13, HSPA14, HSPBAP1, HSPE1, HTATIP2, HTD2, HTR3B, HTRA3, HYCC2, HYI, HYKK, IAH1, IDI1, IDNK, IER3IP1, IFFO2, IFI27, IFI27L1, IFI27L2, IFI44, IFI44L, IFIT1, IFNGR1, IFNGR2, IFRD1, IFT20, IFT22, IFT25, IFT43, IFT52, IFT80, IFTAP, IGFBP3, IGFBP5, IKBIP, IL11RA, IL15, IL18, IL18BP, IL1A, IL1B, IL32, IL33R, IL6, IMMP1L, IMMP2L, IMP3, IMPA1, ING3, ING4, INO80C, INPP1, IQCB1, IQCK, IQGAP3, IRAK1BP1, IRF9, ISCA1, ISCA2, ISCU, ISG20, ISLR2, ISOC2, ITGAE, ITGB1BP1, ITGB3, ITGB3BP, ITGB6, ITIH5, JAGN1, JKAMP, JMJD7-PLA2G4B, JPT1, JTB, KANSL1L, KATNAL1, KATNBL1, KBTBD3, KCNA7, KCNAB3, KCTD6, KDM6A, KDM7A, KGD4, KHDC1, KHDC4, KIAA0825, KIAA1210, KIAA1586, KIF26B, KIF9, KIFC2, KIN, KIZ, KLHDC2, KLHL17, KLHL24, KLHL31, KLHL5, KLHL7, KLK6, KLK8, KLRC2, KLRD1, KLRK1, KMT2D, KPNA5, KRABD2, KRABD3, KRABD4, KRCC1, KRT10, KRT7, KRT80, KRTCAP2, KRTCAP3, KYAT3, L3HYPDH, L3MBTL1, LACTB2, LAMTOR1, LAMTOR2, LAMTOR3, LAMTOR4, LAMTOR5, LAT, LBHD1, LCA5, LCAT, LCN2, LDAF1, LEAP2, LENG8, LEPROTL1, LGALS1, LGALS3, LGALS7, LGALSL, LHFPL5, LHX4, LIAS, LIF, LIG4, LIMD2, LIME1, LIN52, LIN7C, LIPA, LIPH, LMBR1L, LMTK1, LPAR1, LPAR6, LRR1, LRRC17, LRRC49, LRRC51, LRRC57, LRRC75A, LRRN1, LRTOMT, LSM1, LSM10, LSM2, LSM3, LSM4, LSM5, LSM6, LSM7, LSM8, LTB4R, LTB4R2, LUM, LURAP1L, LXN, LY6G5B, LY96, LYPD1, LYPD6, LYPD6B, LYPLA1, LYPLAL1, LYRM1, LYRM2, LYRM4, LYRM7, LYSET, LYSMD1, LYSMD2, LYZ, MACF1, MAD2L1, MAGOHB, MAGT1, MAIP1, MALSU1, MAMDC4, MAP1LC3A, MAP1LC3B, MAP1LC3B2, MAP3K13, MAP3K7CL, MAP3K8, MAP3K9, MAPK10, MAPK8IP3, MARCHF1, MARCHF5, MARCHF7, MAST4, MAT2B, MATCAP1, MATN2, MB21D2, MBIP, MCEE, MCF2L2, MCMDC2, MCOLN3, MCRIP1, MCRIP2, MCTS1, MCUB, MDH1, MDM4, MDP1, MEA1, MEAF6, MED11, MED12L, MED18, MED21, MED28, MED30, MED31, MED7, MED8, METTL17, METTL18, METTL23, METTL25, METTL2A, METTL2B, METTL4, METTL5, METTL6, METTL9, MFSD8, MGP, MGST1, MGST2, MGST3, MICA, MICALL2, MICOS10, MICOS10-NBL1, MICOS13, MIEN1, MIER1, MIF, MIGA2, MIPOL1, MIS12, MISFA, MITD1, MIX23, MKRN3, MLF1, MLX, MMAB, MMADHC, MMD, MMP1, MMP12, MMP23B, MMP7, MNAT1, MND1, MNMIP1, MOB4, MOCS2, MORN2, MORN3, MORN4, MOSPD1, MPC1, MPC2, MPG, MPHOSPH6, MPLKIP, MPP3, MPV17L, MPZL2, MREG, MRNIP, MRPL1, MRPL11, MRPL13, MRPL14, MRPL15, MRPL16, MRPL17, MRPL18, MRPL21, MRPL22, MRPL23, MRPL27, MRPL32, MRPL33, MRPL34, MRPL36, MRPL39, MRPL40, MRPL41, MRPL42, MRPL43, MRPL45, MRPL46, MRPL47, MRPL48, MRPL49, MRPL50, MRPL51, MRPL52, MRPL53, MRPL54, MRPL57, MRPL58, MRPS10, MRPS11, MRPS12, MRPS14, MRPS15, MRPS16, MRPS17, MRPS18C, MRPS21, MRPS23, MRPS24, MRPS33, MRPS6, MRPS7, MRS2, MSANTD2, MSANTD3, MSL3, MSMO1, MSRB2, MSS51, MT-ATP6, MT-ATP8, MT-CO1, MT-CO2, MT-CO3, MT-CYB, MT-ND1, MT-ND2, MT-ND3, MT-ND4, MT-ND4L, MT-ND5, MT-ND6, MTCP1, MTERF1, MTERF2, MTHFD2L, MTHFS, MTLN, MTMR6, MTNR1A, MTRF1, MTUS1, MUC12, MUC4, MYB, MYCBP, MYCBPAP, MYH3, MYL12A, MYL12B, MYL5, MYL6, MYL6B, MYL9, MYNN, MYO15B, MYSM1, MZT1, N4BP2L2, NAA20, NAA38, NABP1, NACA, NAE1, NAMPT, NAPB, NAT1, NAV2, NAXE, NBPF10, NBPF11, NBPF12, NBPF14, NBPF19, NBPF20, NBPF8, NCBP2AS2, NCK1, NDFIP1, NDFIP2, NDUFA1, NDUFA11, NDUFA12, NDUFA13, NDUFA2, NDUFA5, NDUFA6, NDUFA7, NDUFA9, NDUFAB1, NDUFAF2, NDUFAF4, NDUFAF5, NDUFAF6, NDUFAF7, NDUFAF8, NDUFB1, NDUFB11, NDUFB2, NDUFB3, NDUFB4, NDUFB5, NDUFB6, NDUFB7, NDUFB8, NDUFB9, NDUFC1, NDUFC2, NDUFS3, NDUFS4, NDUFS5, NDUFV2, NEB, NEDD8, NEDD9, NEIL1, NEIL3, NEK11, NEK7, NENF, NET1, NEU1, NFAT5, NFKBIE, NFKBIZ, NFU1, NGDN, NHLRC3, NHP2, NIFK, NINJ1, NIPAL1, NIPSNAP2, NIPSNAP3A, NIT2, NKD2, NKX1-2, NMD3, NME1, NME2, NME6, NMRK1, NMT2, NMU, NNAT, NNMT, NOP10, NOPCHAP1, NOTCH2NLB, NPC2, NPDC1, NPFFR1, NPHP1, NPHP4, NPIPA1, NPIPB12, NPIPB13, NPIPB15, NPIPB2, NPIPB3, NPIPB5, NPIPB7, NPM3, NR2C1, NR2F1, NR6A1, NRBF2, NREP, NRIP1, NRIP2, NSA2, NSL1, NSMCE2, NSMCE4A, NSUN3, NTAN1, NTAQ1, NTF3, NTF4, NTPCR, NUDT12, NUDT13, NUDT14, NUDT2, NUDT6, NUF2, NUP35, NUP37, NUP42, NUP62CL, NUPR1, NXT1, NXT2, OAT, OCIAD1, OCIAD2, ODF2L, ODR4, OIP5, OLA1, OLAH, OLR1, OR10H5, OR4D9, ORC4, ORMDL1, ORMDL2, OSBPL7, OSER1, OSGEPL1, OST4, OSTC, OTUD3, OVCA2, OVCH2, OVGP1, OXR1, OXSM, P2RY6, PABPC1L, PACRGL, PAIP2, PAK1IP1, PAM16, PAPLN, PARD6B, PARK7, PARP15, PARP8, PARPBP, PATE4, PBK, PCBD2, PCDH9, PCED1A, PCID2, PCLAF, PCMT1, PCMTD1, PCNA, PCTP, PDCD10, PDCD2, PDCD6, PDE6D, PDF, PDHB, PDK1, PDP1, PDZD11, PEAR1, PECR, PELI1, PELI2, PET100, PEX13, PEX2, PEX3, PFDN1, PFDN4, PFDN5, PFN2, PGBD4, PGGHG, PGP, PGS1, PHACTR1, PHACTR2, PHEX, PHF11, PHF5A, PHPT1, PHYH, PIF1, PIGBOS1, PIGC, PIGF, PIGH, PIGY, PIK3IP1, PILRB, PIP4P2, PIR, PISD, PITPNM3, PJVK, PKIA, PKIG, PLA2G4B, PLAAT4, PLAC8, PLCB1, PLCG2, PLCXD2, PLEKHF2, PLEKHH2, PLGLB1, PLGRKT, PLPPR5, PLSCR1, PLXNC1, PMAIP1, PMFBP1, PMS1, PNISR, PNKP, PNO1, PNP, PNPLA4, PNPLA8, PNRC2, POC1B, POC5, POLB, POLE2, POLE4, POLG2, POLK, POLR1D, POLR1H, POLR2A, POLR2F, POLR2G, POLR2H, POLR2I, POLR2J, POLR2J2, POLR2J3, POLR2K, POLR2L, POLR3F, POMP, PON2, PON3, POP4, POP5, POP7, POT1, PPA1, PPA2, PPCS, PPEF2, PPIA, PPIC, PPIH, PPIL1, PPIL3, PPP1R12B, PPP1R14A, PPP1R1C, PPP1R35, PPP1R3E, PPP2R2B, PPP2R3C, PRADC1, PRDM5, PRDM7, PRDX3, PRDX4, PRELID3B, PRICKLE1, PRIMPOL, PRKAB2, PRKAG2, PRKG2, PROCA1, PRPF39, PRSS22, PRTFDC1, PSMA1, PSMA2, PSMA3, PSMA4, PSMA5, PSMA6, PSMA7, PSMB3, PSMC6, PSMD10, PSMD13, PSME1, PSME2, PSMG2, PSMG3, PSMG4, PSPH, PSTK, PSTPIP2, PTGES3L, PTPMT1, PTPN2, PTPN20, PTPRB, PTPRJ, PTPRR, PTRH2, PTRHD1, PTS, PTTG1, PUS10, PXMP2, PXYLP1, PYCARD, PYROXD2, PYURF, RAB19, RAB28, RAB32, RAB33B, RAB3IP, RAB4A, RAB4B, RAB5IF, RAB8B, RAB9A, RABGGTB, RABIF, RABL2A, RABL3, RAD51AP1, RAD51C, RAD52, RAI14, RAMAC, RAN, RANBP6, RAP1B, RAPGEF3, RARB, RARS2, RASD1, RASGRP3, RASL11A, RASSF6, RBIS, RBM18, RBM3, RBM48, RBM7, RBP1, RBP5, RBP7, RBPMS, RBX1, RCHY1, RCN2, RDH5, REEP3, REEP5, RELB, REM2, RFC4, RFESD, RFK, RGCC, RGL4, RGPD1, RGPD2, RGS10, RGS2, RGS7, RHBDL1, RHEB, RHEBL1, RHOT2, RHPN1, RIDA, RIMKLB, RIOK3, RIPPLY2, RIT1, RMDN2, RMI1, RMP64, RNASEH2B, RNASEH2C, RND1, RND3, RNF115, RNF13, RNF14, RNF181, RNF2, RNF207, RNF215, RNF7, RNFT1, RNPC3, ROMO1, RORA, RP2, RPA3, RPAIN, RPL10A, RPL11, RPL12, RPL13A, RPL14, RPL15, RPL17, RPL18, RPL18A, RPL19, RPL21, RPL22L1, RPL23, RPL23A, RPL24, RPL26, RPL26L1, RPL27, RPL27A, RPL29, RPL30, RPL31, RPL32, RPL34, RPL35, RPL35A, RPL36, RPL36A, RPL36A-HNRNPH2, RPL36AL, RPL37, RPL37A, RPL38, RPL39, RPL39L, RPL41, RPL5, RPL7, RPL7A, RPL9, RPLP0, RPLP1, RPLP2, RPP21, RPP30, RPS10, RPS11, RPS12, RPS13, RPS14, RPS15, RPS15A, RPS16, RPS17, RPS18, RPS19, RPS20, RPS21, RPS23, RPS24, RPS25, RPS26, RPS27, RPS27A, RPS27L, RPS28, RPS29, RPS3, RPS3A, RPS4X, RPS5, RPS6, RPS6KL1, RPS7, RPS8, RPSA, RPSA2, RSL24D1, RSRP1, RTKN2, RTP4, RTRAF, RTTN, RWDD1, RWDD2A, RWDD3, RWDD4, S100A10, S100A13, S100A2, S100A3, S100A4, S100A6, S100P, SALL4, SAMD4A, SAMTOR, SANBR, SAP18, SAP25, SAPCD1, SAR1B, SARNP, SAT1, SAT2, SC5D, SCAI, SCART1, SCHIP1, SCML1, SCOC, SCRN3, SCX, SDCCAG8, SDF2, SDHAF2, SDHAF3, SDHAF4, SDHB, SDHC, SDHD, SDR16C5, SDR42E1, SEC11A, SEC11C, SEC22A, SEC31B, SEC61A2, SEC61B, SEC61G, SELENOF, SELENOH, SELENOK, SELENOM, SELENOP, SELENOT, SELENOW, SEMA7A, SENP7, SENP8, SEPSECS, SERAC1, SERF2, SERHL2, SERPINB6, SERPINB9, SERPINF1, SERPING1, SERPINI1, SERTAD1, SETD4, SETD9, SETMAR, SF3B5, SF3B6, SFR1, SFT2D1, SGCE, SGTB, SH2B1, SH2D4A, SH3BGRL, SHH, SHLD1, SHLD3, SHOX2, SIGIRR, SINHCAF, SIRAL1, SIVA1, SKAP2, SKIC2, SKIC8, SKIL, SKP1, SLC15A2, SLC1A2, SLC22A15, SLC25A14, SLC25A16, SLC25A21, SLC25A27, SLC25A29, SLC25A37, SLC25A46, SLC26A6, SLC27A3, SLC27A5, SLC2A12, SLC30A10, SLC30A9, SLC31A2, SLC35A1, SLC35A5, SLC35E3, SLC35G2, SLC38A6, SLC40A1, SLC44A5, SLC66A3, SLC9A7, SLCO1A2, SLCO1B3, SLFNL1, SLIRP, SLPI, SLX1A, SMAD3, SMAGP, SMARCD3, SMDT1, SMIM11, SMIM13, SMIM14, SMIM19, SMIM20, SMIM26, SMIM3, SMIM30, SMIM38, SMIM7, SMIM8, SMUG1, SMYD2, SNAP23, SNAPC1, SNAPC5, SNAPIN, SNED1, SNRNP27, SNRPB, SNRPB2, SNRPD1, SNRPD2, SNRPE, SNRPG, SNRPN, SNX10, SNX3, SNX32, SNX6, SNX7, SOCS2, SOCS4, SOD1, SP100, SPA17, SPACA6, SPAG4, SPATA1, SPATA6L, SPATA7, SPC25, SPCS1, SPCS3, SPEG, SPG7, SPOCD1, SPP1, SPTSSA, SREK1IP1, SRGN, SRI, SRP14, SRP19, SRP9, SRPX2, SRSF3, SRSF7, SS18L2, SSBP2, SSPN, SSR3, SSR4, ST20-MTHFS, ST3GAL5, ST3GAL6, STAG3, STAM2, STARD3NL, STARD4, STEAP1, STEAP4, STIMATE-MUSTN1, STK17A, STK36, STK38L, STMN1, STMP1, STOM, STOML2, STRA6, STX1A, STX7, STX8, SUB1, SUCLG1, SULT1A2, SULT1A3, SULT1E1, SULT4A1, SUMO1, SUMO2, SUPT4H1, SVBP, SVIP, SYNJ2BP-COX16, SYTL1, SYTL2, SYTL3, TACSTD2, TAF11, TAF13, TAF1C, TAF1D, TAF9, TAGLN, TANK, TARBP2, TATDN1, TATDN3, TBC1D15, TBC1D23, TBC1D3, TBC1D7, TBCA, TBP, TBPL1, TCEA2, TCEAL1, TCEAL8, TCIM, TCP11L2, TDO2, TEFM, TEN1, TEPSIN, TEX30, TEX52, TEX9, TFB1M, TFB2M, TFPI, TGDS, TGFB2, TGIF1, THAP1, THAP2, THAP5, THAP6, THOC7, THYN1, TIA1, TIFA, TIGD1, TIMM10, TIMM17A, TIMM23B, TIMM8A, TIMM8B, TIMM9, TIMMDC1, TINAGL1, TIPRL, TLCD4, TLCD4-RWDD3, TLCD5, TLR4, TM2D1, TM2D2, TMA7, TMBIM4, TMC2, TMED2, TMEFF1, TMEM106B, TMEM106C, TMEM116, TMEM126A, TMEM126B, TMEM128, TMEM141, TMEM14A, TMEM14B, TMEM14C, TMEM156, TMEM160, TMEM161B, TMEM165, TMEM167A, TMEM18, TMEM182, TMEM183A, TMEM208, TMEM216, TMEM218, TMEM219, TMEM223, TMEM237, TMEM243, TMEM256, TMEM258, TMEM263, TMEM267, TMEM35B, TMEM38B, TMEM40, TMEM42, TMEM44, TMEM45A, TMEM50B, TMEM52B, TMEM59, TMEM60, TMEM67, TMEM68, TMEM70, TMEM71, TMEM80, TMEM9, TMEM98, TMOD1, TMSB10, TMSB15A, TMSB15B, TMSB4X, TMT1A, TNFAIP2, TNFAIP8, TNFRSF25, TNFRSF9, TNFSF10, TOM1L1, TOMM22, TOMM5, TOMM6, TOMM7, TOR1A, TP53, TP53INP1, TP53RK, TPD52L1, TPM1, TPMT, TPRG1, TPRKB, TPT1, TRAF1, TRAF4, TRAF5, TRAM1, TRAPPC13, TRAPPC2, TRAPPC2B, TRAPPC2L, TRDMT1, TRIAP1, TRIM17, TRIM23, TRIM45, TRIM52, TRIM59, TRIM6, TRIM69, TRIM73, TRIQK, TRIT1, TRMO, TRMT10A, TRMT10C, TRMT13, TRMT61B, TRNAU1AP, TROAP, TRPV1, TSACC, TSEN15, TSLIG1, TSN, TSNAX, TSPAN1, TSPAN12, TSPAN13, TSPAN2, TSPAN31, TSPAN6, TSTD1, TTC1, TTC14, TTC32, TTC33, TTC6, TTC9, TTC9C, TTLL3, TUBA1A, TUBD1, TUBE1, TUSC2, TVP23B, TWF1, TXK, TXN, TXNDC15, TXNDC17, TXNDC9, TXNL1, TYMS, TYW5, UBA3, UBA52, UBAP1L, UBB, UBE2B, UBE2D1, UBE2D3, UBE2D4, UBE2E1, UBE2L6, UBE2N, UBE2Q2, UBE2T, UBE2V2, UBE2W, UBL5, UBLCP1, UBXN11, UCHL1, UCHL3, UEVLD, UFC1, UFD1, UFM1, UGP2, ULBP1, UNC50, UNC80, UPP1, UQCC2, UQCC3, UQCC5, UQCR10, UQCR11, UQCRB, UQCRH, UQCRHL, UQCRQ, USE1, USP45, USP6, UTP11, UXT, VAMP1, VAMP4, VAMP5, VAMP8, VBP1, VCF2, VCPKMT, VDAC3, VEGFA, VGLL3, VMA12, VMA21, VMP1, VNN1, VPS29, VWDE, WASHC3, WDR19, WDR27, WDR53, WDR5B, WDR72, WDR73, WDR90, WDSUB1, WFDC2, WNT16, WTAP, XKR9, XNDC1N, XRCC4, XTBD1, YAE1, YAF2, YEATS4, YIPF4, YIPF6, YJEFN3, YOD1, YPEL3, YPEL5, ZBED11, ZBED8, ZBED8L, ZBTB25, ZBTB26, ZBTB8B, ZC2HC1A, ZC3H12A, ZCCHC10, ZCCHC17, ZCCHC4, ZCCHC9, ZCRB1, ZDHHC13, ZDHHC17, ZDHHC2, ZDHHC21, ZDHHC6, ZEB1, ZEB2, ZFAND1, ZFAND2A, ZFAND6, ZFHX3, ZFP37, ZFYVE27, ZGLP1, ZIC4, ZNF100, ZNF101, ZNF121, ZNF124, ZNF136, ZNF138, ZNF140, ZNF141, ZNF181, ZNF195, ZNF22, ZNF224, ZNF226, ZNF253, ZNF254, ZNF26, ZNF260, ZNF266, ZNF267, ZNF273, ZNF276, ZNF277, ZNF280D, ZNF300, ZNF302, ZNF32, ZNF320, ZNF334, ZNF33B, ZNF345, ZNF354B, ZNF382, ZNF383, ZNF396, ZNF410, ZNF417, ZNF419, ZNF430, ZNF431, ZNF432, ZNF44, ZNF440, ZNF441, ZNF442, ZNF443, ZNF461, ZNF468, ZNF485, ZNF487, ZNF493, ZNF502, ZNF506, ZNF514, ZNF519, ZNF527, ZNF528, ZNF530, ZNF547, ZNF548, ZNF550, ZNF552, ZNF557, ZNF559, ZNF561, ZNF567, ZNF570, ZNF585A, ZNF586, ZNF587, ZNF593, ZNF595, ZNF600, ZNF613, ZNF614, ZNF621, ZNF627, ZNF655, ZNF665, ZNF669, ZNF670, ZNF674, ZNF675, ZNF678, ZNF680, ZNF681, ZNF684, ZNF688, ZNF692, ZNF699, ZNF700, ZNF704, ZNF706, ZNF708, ZNF714, ZNF726, ZNF738, ZNF749, ZNF761, ZNF765, ZNF774, ZNF780B, ZNF783, ZNF785, ZNF789, ZNF799, ZNF814, ZNF816, ZNF823, ZNF841, ZNF845, ZNF846, ZNF850, ZNF891, ZNF92, ZNF93, ZNG1E, ZNHIT1, ZNHIT3, ZRANB2, ZSCAN26, ZSCAN30, ZSCAN31, ZSCAN9, ZSWIM4, ZSWIM7
